Gene lists read by software from the paper's tables and supplementary files (Rummagene). Names were converted to human gene symbols, whatever the organism studied; row order is not kept.

Genes (24): BRAF, EGFR, EPHA2, ERBB2, ERBB3, ERBB4, FKBP1A, FLT1, FLT3, FLT4, FYN, KDR, KIT, LCK, MTOR, PDGFRA, PDGFRB, PIGF, RET, SRC, VEGFA, VEGFB, VEGFC, VEGFD
Column: pone.0050819.s002.xls-Summary_table_GTI_specificity_c-hugo_id; pone.0050819.s002.xls-Summary_table_GTI_specificity_c-ensg_id
Caption: Statistical analysis of drug target expression in pediatric sarcomas. (XLS)  Click here for additional data file

Paper: PMC3515522
